Paper: PMC11666010
Source: Rummagene, which extracts columns of genes from supplementary tables. Genes are given as human symbols even where the study used another organism, and not in the table's order.

Column: pone.0315997.s007.xlsx-Sheet1-Unnamed_1
Genes (9): CACNA1C, JPH2, RYR2, KCNJ2, ADRB1, PLN, ATP2B1, ATP2A2, CASQ2

Column: pone.0315997.s007.xlsx-Sheet1-Unnamed_3
Genes (8): TMEM38A, TNNC1, MYH6, PDE3A, ACTN1, GJA1, TNNT2, MYH7
